Gene lists read by software from the paper's tables and supplementary files (Rummagene). Names were converted to human gene symbols, whatever the organism studied; row order is not kept.

Genes (49): RBMX, THRAP3, FXR2, DNAJA1, TJP1, RSL1D1, KRT73, CIRSR, TUBA1A, HNRNPUL2, DDX5, DDX21, TRA2B, FMR1, SRRT, TOP2A, PABPC1, EIF4A3, NAP1L1, KIF4A, NAT10, KRT15, IRF2BPL, HNRNPL, HNRNPC, PPIA, SFPQ, MATR3, BCLAF1, PRPF19, IGF2BP1, NUMA1, PRMT1, SNRNP70, SLC25A5, HNRNPU, TARDBP, TUBB, HNRNPM, MCM8, SSB, SPTBN1, DDX41, HNRNPA2B1, DHX9, IRF2BP1, FXR1, KRT14, ACIN1
Column: 44318_2024_134_MOESM3_ESM.xlsx-49_proteins_and_score_in_4B-Proteins_overlapped_with_R-loopBase

Genes (763): PTHLH, STX16, PI4K2A, IRF2BPL, ENPP7, CDC34, HUWE1, EFHC1, PADI1, EMC10, AP2A1, STK32C, ZNF331, TSEN54, COQ7, CDC25B, NAA38, TRAM2, PPP2R1A, GMNN, MAD2L1BP, RIOK1, ZNF337, SLC60A2, AKAP1, ATG5, LINGO1, KYAT3, IQCJ-SCHIP1, PAQR4, COQ10B, C11orf16, PGD, STIP1, ANAPC15, LUC7L2, RNF13, TUBA1B, MTNR1A, THRAP3, TMEM87A, NUP98, IBA57, VPS33A, LONRF2, ELF2, TIA1, SRGAP2B, CFAP99, CASC3, MRPS18B, CDK4, STK33, LARP4, ATP2B2, EXO1, COQ10A, BAIAP3, LTBP1, ZBTB2, STARD4, ZNF460, SERTAD2, DYNC2I2, SOWAHC, ELP4, RANBP2, LARP1, DNAJA3, LIMD1, LAMB2, TAF1D, ANAPC5, WBP4, PPP4R3B, ZNF497, VCPIP1, VMA22, PHF2, MAGI3, CIART, NUS1, KLF11, CARS2, MAPK8IP3, SEC11A, MRE11, TTC31, LMNB1, ACO2, CHFR, IGF2BP3, SLC25A33, VPS29, GGPS1, TBP, TECR, AP4B1, NPRL3, RUMY3, STAM2, CNIH4, LATS1, HAPSTR1, ADGRD2, KMT2E, TNFRSF1A, SMPD3, ST6GALNAC6, MTMR12, FARS2, DNAJC9, ZDHHC5, PLCD1, SIRT2, COLGALT1, CTPS1, DDX24, NOLC1, INAFM1, TULP3, DNPEP, RIF1, SRSF10, GABPB1, SPSB4, RELL2, SUOX, TSEN34, TMBIM6, E2F8, KDM4A, ZNF837, WHR1, RPAP3, NFE2L2, PARN, H4C1, SMG7, PAMR1, MCEE, HMGB2, TANC1, CLK2, C12orf57, TMED5, KDM3A, SEMA6B, ZNF251, PHLDA2, COQ8A, RIMOC1, AGBL5, GPRC5A, FARP2, HSPE1, MYADM, TBC1D10B, RPS10, LRRC42, SLX1A, ZNF33A, EEF1G, SLC35E3, ZNF687, IMPA2, UVSSA, NDC1, GART, BRD10, DLX3, MSN, EEPD1, SH3RF1, DNAJC27, TMEM267, ZBED5, HDIP1, MTHFD2, WDR74, LRIF1, RPL7, EDEM3, FES, FLNA, HABP4, HNRNPUL2, ARHGEF2, IGFLR1, SYNCRIP, TMEM18, FNIP1, IL4I1, H4C14, PROCA1, OPA3, CDS2, PAFAH2, CEP63, AMN1, AKAP7, LNPEP, LPXN, LIN9, PTDSS2, DELE1, BCL2L13, GABRQ, CBX5, ELF3, WDR81, REV1, SIN3A, AOPEP, NUFIP1, TBK1, PCYOX1L, RAB4B, HDGFL2, PRSS16, S100PBP, PIDD1, MIER1, MARCHF8, CEP250, DCAF11, AKAP12, DRC10, RPL11, CDON, MTM1, RRM2, GET3, TMEM204, OGDH, ABRACL, TMEM135, DNLZ, RBM14, SLBP, SURF2, PHACTR4, SLC25A39, CREBRF, ABCB10, BPHL, ATOSB, LINS1, FAM168A, CCNT2, ZIC2, LASP1, NOXO1, VPS13A, TYSND1, EPS8, FOSL2, TDRD3, SAXO4, SLC2A8, EVI5, ALDH16A1, RTEL1, EML2, ZNF524, PTK2B, TMEM53, SLC38A8, GPR108, GPI, CLASP1, AASDH, NUP54, FCHSD2, MYOF, SCARB2, HNRNPH3, EIF2AK1, GLMP, NARF, GEMIN4, MTMR4, SEH1L, SLC25A45, FHIP1B, KPNB1, AXIN1, SERBP1, DROSHA, KBTBD3, HP1BP3, CYP51A1, CTDP1, SLC31A1, BLOC1S4, SPAG7, WNK2, CHD9, ADAT3, TMEM141, AGO3, ATF2, SLC39A13, DNM2, PIM1, CPQ, BHLHE40, SIVA1, UTRN, E2F3, METTL16, RCN3, PPP3R1, HLCS, HNRNPK, MDH1, TNFRSF12A, ASH2L, SQSTM1, CDKN2C, GOLIM4, DNAJC21, SKA2, ZNF367, CENPN, MIF4GD, UBAP2, GPR148, QTGAL, MXD1, BTN2A2, WDR44, MSANTD1, PCNA, SENP3, PER1, NSL1, GET4, DDX42, DENND2C, INPP5A, CNTLN, EPOR, KHSRP, APOO, MTCH2, SPEN, RAD1, SP1, SIRT5, CEP170, ZNF414, PLEKHG2, COG5, GLRX2, RCBTB2, MRPL45, EIF4A1, GMPR, TMEM106B, EIF2B4, TFAP2A, MED19, KAT6B, RSRP1, SNX15, PCCB, SMC3, CD55, FABP3, ZNF653, DMRT2, TXNL4A, CEP68, C1orf52, CENPT, MTFR2, EIF4EBP2, NEMP1, ARID3B, MAP3K3, ANKRD37, SYT9, NHEJ1, REEP6, TEDC1, WASF2, UCP2, LGR6, ZNF250, CPPED1, MADCAM1, PPP6R3, PTPRF, LIN7B, AK2, OCEL1, TYW1, USP37, STXBP1, ERP29, MICAL2, ARRB2, CNOT4, LSR, SWSAP1, RSRC2, BCLAF1, SOX6, H2AC25, RPL26L1, XPR1, NDUFA11, ALS2, MBOAT7, IDI1, LRPPRC, FAM162A, CALM3, ATP13A1, OARD1, GOLGA5, MAP3K14, C5AR1, HNRNPR, FAM149A, L2HGDH, PCSK6, CEP95, MCCC2, ABCB8, CHD5, PRMT2, BLM, DCPH1, DDIT3, SLCO1A2, GPSM1, BEST4, ARL6IP6, LAMC1, SNAPC5, MBOAT1, MED24, PHRF1, TMEM127, MEF2A, ZBTB37, UBE2S, STX2, ME1, CHRAC1, DECR2, GTPBP1, PPFIA3, ATP5F1B, AK7, PPP1R3E, GOLGB1, AJM1, DHX38, SMIM7, TMEM219, DNAJB1, SAYSD1, APLP2, SPTY2D1, RAD54L, SRF, KCNIP2, MTERF3, NR1H2, RARG, APOM, PXMP4, AHNAK, VWA5B2, REX1BD, NUBP1, HDGFL3, DTX2, TNFAIP8, SUPT3H, USP5, TMC8, AGFG2, SHD, TECPR2, TFB1M, NMUR1, FIBP, TDG, MEX3C, GOLT1B, RUSC1, CDK19, SECISBP2, UBE3C, TMED1, ARNT, PRRC2B, VPS35, SLAIN2, CORO7, JUN, NASP, DBP, PLAG1, MRPS30, AIRIM, FER, CDX1, HMGCR, ENO1, ARFGEF2, TMTC4, EEF1AKMT4-ECE2, TMEM52, CELF5, B3GALNT2, CPN2, LDLR, VPS13D, ZNF469, YJU2, TINF2, CDKN2D, ZNF48, ENDOV, PMM2, PRMT3, ADCK5, TRMT2B, TMEM132B, MYO1F, MBLAC2, TRABD, BCKDHA, SLC19A1, ZNF800, ACOT9, NABP2, SHC1, CIC, KCNK12, TBCE, PRMT1, HIP1, HNRNPF, DRC8, PDCD10, RWDD3, SLC8A2, NAGK, MLEC, C10orf143, ARFGAP2, LHB, CYCS, AQP6, PWWP3A, PIPOX, NUP155, PEF1, H2AZ2, SCAF8, STK35, ENSA, STAT1, WRNIP1, SLC25A30, HNRNPD, PRELID3B, GIPC1, NIBAN3, POLR2F, TTC33, PDCD2, TPR, BZW1, ZNF34, ARHGAP35, ZNF394, SUCO, CDK5RAP2, RSBN1L, PAICS, TMEM65, TRAPPC9, DDX59, ETV1, SAE1, KLHL42, GNAS, WEE1, DTL, ELOVL1, SMC1A, SRD5A1, CLTRN, KATNAL1, FSTL3, RBBP5, GOSR2, UBE2D3, B9D1, INTS13, GADD45A, GALNT18, CSMD1, TIMM9, CROCC, PLK4, SEPTIN10, NIF3L1, FAM174B, DNAH10, SNX24, ECI1, TNFSF9, AKT2, MAPKAPK3, KNCN, DUSP12, SPMIP6, DHRS13, SPAST, MAX, RNF5, AGL, FANCA, CKAP5, PSMA3, HNRNPA0, CACYBP, ZBTB7B, FERRY3, RECQL, CDT1, TXNDC11, ARMH4, MFSD11, DYNLL1, PDE4DIP, NOL4L, SNRNP25, SLC35E2B, SHISAL1, MRNIP, YEATS4, RABIF, LIAT1, SRP54, ZBTB3, SWT1, TUT1, CDC37, TRIM59, NRSN2, ADAP2, CBX3, GLS2, EEF2KMT, ZCWPW1, PABPC1, TARS1, EIF4G2, EIF1, FBXO4, GUK1, STRN4, S100A11, DIABLO, BCOR, GNGT2, PLEKHG3, SLC29A2, ALKBH7, ZNF808, ZMPSTE24, CDKL2, MCM7, PICALM, RNF31, ZNF573, PIK3R3, JPT1, MAN2C1, NUP58, TARBP2, AKT1S1, ACBD6, CHP1, XPO1, SYTL1, SNRPA, PLXNB2, SPRTN, GTF3C2, B4GALNT3, OAT, TARS3, FAF2, ABCA7, CYP2R1, RNF38, RSPH3, CNOT3, ESRRA, IFT122, RRAS, ACER3, BRD2, PRP4K, VPS28, NT5C3A, UBA6, ELL, PLAUR, HOMER1, AFG3L2, KIAA1755, EMP3, TEP1, IFI35, CYRIB, USP4, SLC22A4, MRTFA, PLBD2, HYCC2, TSACC, ZNF10, MAP3K11, KLF9, PTPRE, DEUP1, RAD23B, UNC93B1, TMA16, ISG20L2, L3MBTL1, CTBP1, TRIM10, IER5, SRSF3, EIF5A, FLYWCH1, FBRSL1, RGL2, MPLKIP, AKTIP, SF1, TRIO, PNP, CABIN1, SNAP47, CLBA1, HNRNPL, TOR1AIP1, CANX, RAB10, TCF25
Column: 44318_2024_134_MOESM5_ESM.xlsx-co-localized_peaks_in_6C-Unnamed_16

Genes (765): EEF2KMT, KMT2E, SRD5A1, TMED1, SWSAP1, PI4K2A, FER, CDKN2D, CEP250, LRPPRC, COQ10B, TTC33, NMUR1, B9D1, DNAJC9, TUBA1B, TRIM10, ZNF394, TYSND1, SLC22A4, ACOT9, TMEM52, NIF3L1, C5AR1, SLX1A, H2AC25, C1orf52, H4C1, APOM, PAICS, SNX24, INAFM1, DNLZ, AJM1, SURF2, TMEM135, NARF, BRD10, COQ7, MRPS18B, CABIN1, DTL, SMC1A, TARS1, VMA22, SEPTIN10, HSPE1, AGL, DDIT3, HNRNPR, LGR6, ZNF251, ETV1, MAX, DMRT2, LSR, MRPS30, FAM174B, ACBD6, SLC8A2, PAMR1, USP37, DLX3, HOXC5, MAPK8IP3, GPRC5A, PADI1, CYRIB, RPL26L1, PRRC2B, RIMOC1, FBXO4, NUFIP1, DNM2, GABRQ, PHRF1, SIRT5, MEF2A, WBP4, BCLAF1, PDE4DIP, TRIO, RRM2, UBA6, EMP3, MTERF3, C11orf16, SLC38A8, DECR2, SLC25A30, ELF2, MAD2L1BP, SPRTN, LARP4, RAD54L, CDKL2, GIPC1, AKAP7, UVSSA, CDON, HUWE1, ADAP2, NR1H2, TCF25, SLCO1A2, VPS33A, HMGCR, GPR148, PIK3R3, PIM1, METTL16, IER5, SAXO4, ARHGEF2, SYTL1, CIART, DDX59, CACYBP, CORO7, NUS1, CLASP1, IFI35, GLMP, ELP4, RNF13, BZW1, CASC3, GPR108, TARS3, FAF2, DBP, AHNAK, ZNF837, EEPD1, SHD, MYOF, MAP3K14, NRSN2, NUP54, MFSD11, EDEM3, CTDP1, TNFSF9, ZBTB2, CPN2, FAM162A, DHX38, MAP3K3, PLAUR, DNAJC21, LUC7L2, GMNN, NIBAN3, LIN7B, RIF1, SCAF8, CDC25B, CKAP5, RAB10, DENND2C, RIOK1, KIAA1755, ZNF469, PAFAH2, PPP3R1, HLCS, SPMIP6, LATS1, MCCC2, AOPEP, SNX15, LONRF2, STK33, CELF5, PLXNB2, ARL6IP6, ENSA, ACO2, TMEM106B, SUOX, RCBTB2, MAPKAPK3, CLK2, PRMT2, ASH2L, COQ8A, EPOR, GPSM1, SLC25A33, WEE1, MBOAT7, THRAP3, KLF9, ABCB8, RTEL1, NAA38, MTHFD2, ZNF414, UNC93B1, TECPR2, SNAP47, TSEN34, RCN3, PGD, ZNF367, BTN2A2, SLC19A1, ZMPSTE24, TDG, SMG7, PLEKHG3, LAMC1, TIMM9, SCARB2, ZNF250, CEP170, BAIAP3, HNRNPH3, UBE3C, RANBP2, SEH1L, MTMR4, USP5, MED19, JPT1, RARG, SLC25A45, PTHLH, BLOC1S4, MED24, SPEN, PHACTR4, REX1BD, HYCC2, NDUFA11, GTPBP1, NUP155, SWT1, CEP63, CDC34, GOLIM4, ZBTB7B, PROCA1, VPS29, TSEN54, NFE2L2, DEUP1, ANAPC5, RNF31, UCP2, SPAST, COG5, EMC10, DTX2, CPPED1, ARID3B, HDGFL3, LIN9, IMPA2, MEX3C, TMEM219, MBLAC2, MPLKIP, AASDH, TBC1D10B, TMEM267, GNGT2, AIRIM, KCNK12, ZBED5, EIF4EBP2, CENPN, NASP, AKTIP, DNAH10, NPRL3, CPQ, CCNT2, HDIP1, KLHL42, MIF4GD, RGL2, HNRNPF, ZNF460, ATP2B2, HNRNPUL2, DYNC2I2, BCL2L13, MTNR1A, DCAF11, AK7, UBAP2, STARD4, CEP95, AK2, NUP58, MCM7, IGFLR1, STAM2, TOR1AIP1, EIF2B4, KYAT3, S100PBP, NOL4L, SNRNP25, ELF3, ENPP7, DNPEP, SLC39A13, E2F3, TMC8, EIF1, SUPT3H, ABRACL, MRE11, H4C14, EEF1G, KNCN, ANAPC15, APOO, HIP1, POLR2F, AP4B1, BCKDHA, AGFG2, ARFGEF2, TXNL4A, SOX6, NDC1, AGO3, E2F8, ZDHHC5, SLC31A1, RAD23B, VCPIP1, MAP3K11, SRSF3, AFG3L2, MYADM, BRD2, ARNT, NAGK, L3MBTL1, CNOT3, DYNLL1, PRSS16, CDK19, EVI5, ELL, FBRSL1, SEMA6B, RWDD3, CYP2R1, GTF3C2, PPFIA3, TXNDC11, SOWAHC, WHR1, PDCD10, PPP1R3E, SRGAP2B, MTMR12, ZNF337, GNAS, MARCHF8, DNAJA3, TMBIM6, OPA3, SPAG7, SLC35E3, NHEJ1, PICALM, SENP3, CBX5, LPXN, LDLR, TPR, TIA1, RNF38, SIN3A, SLC2A8, SAE1, MTCH2, ATOSB, SH3RF1, CIC, AQP6, TECR, ZNF808, RBM14, MAN2C1, APLP2, LTBP1, ZNF497, YJU2, SEC11A, TNFRSF12A, NEMP1, TTC31, CFAP99, UBE2D3, DROSHA, SIVA1, GABPB1, TRAPPC9, IGF2BP3, RNF5, CREBRF, MIER1, STX16, TRIM59, SMPD3, HDGFL2, PPP4R3B, PPP6R3, SNRPA, FLYWCH1, ZNF331, NSL1, TARBP2, MDH1, ESRRA, C12orf57, CEP68, GOLGB1, USP4, LARP1, FOSL2, ADGRD2, BCOR, FANCA, H2AZ2, CANX, STRN4, OGDH, S100A11, TMEM127, SMC3, C10orf143, CROCC, NABP2, EML2, SIRT2, PHF2, CHFR, RPS10, REV1, MADCAM1, BLM, PRMT1, ADCK5, ZNF687, MLEC, UTRN, SLC60A2, PLCD1, SRSF10, PTPRE, KATNAL1, ATP5F1B, TRAM2, LHB, CDK4, REEP6, ZCWPW1, ARRB2, ATP13A1, SRP54, DIABLO, FARS2, EPS8, ZNF800, CHD9, KBTBD3, PCNA, OAT, LASP1, CDC37, LAMB2, PLAG1, TAF1D, MTFR2, AKT2, TMEM18, ANKRD37, MRPL45, GLRX2, FNIP1, TBK1, CNOT4, TINF2, DELE1, GOLGA5, LNPEP, DRC10, KHSRP, TYW1, OARD1, TEDC1, AKAP12, PAQR4, ALDH16A1, PXMP4, SMIM7, EIF5A, STAT1, TULP3, RUMY3, TANC1, ABCB10, IFT122, ZNF653, ABCA7, MSANTD1, TNFAIP8, PTPRF, CDK5RAP2, WNK2, SNAPC5, RSRP1, VWA5B2, TDRD3, STX2, ARFGAP2, HNRNPK, GEMIN4, CHRAC1, KDM4A, BPHL, YEATS4, TMEM65, SHC1, KDM3A, CDS2, LINGO1, SPTY2D1, XPO1, AP2A1, CLTRN, DNAJB1, ERP29, CD55, LIAT1, GET3, SLC35E2B, CARS2, B4GALNT3, UBE2S, DDX42, LRIF1, FABP3, PNP, KPNB1, TUT1, RSRC2, ARMH4, WASF2, DNAJC27, SERTAD2, PDCD2, TBP, DUSP12, TFB1M, KLF11, FARP2, TMTC4, CTBP1, GPI, EXO1, BHLHE40, CHD5, SPSB4, PARN, COLGALT1, TNFRSF1A, FIBP, SYNCRIP, PABPC1, ENO1, VPS28, ISG20L2, GOSR2, GALNT18, RAB4B, PSMA3, DCPH1, BEST4, KAT6B, SCHIP1, ZBTB3, GLS2, AKT1S1, FES, VPS13A, CTPS1, COQ10A, RBBP5, JUN, B3GALNT2, MYO1F, RPL11, CNIH4, GET4, SHISAL1, RECQL, AGBL5, SP1, CLBA1, EIF4A1, NT5C3A, ELOVL1, XPR1, GUK1, SLC29A2, ENDOV, STK32C, SLC25A39, TRMT2B, MTM1, ZNF524, ZNF33A, QTGAL, PER1, ZNF10, PIDD1, OCEL1, CHP1, SF1, GART, TSACC, CDKN2C, SQSTM1, IBA57, AKAP1, RRAS, EIF4G2, LMNB1, MSN, SLBP, RPAP3, SKA2, RPL7, TMEM87A, CNTLN, AXIN1, SYT9, RSPH3, PPP2R1A, HMGB2, EFHC1, SECISBP2, HP1BP3, PTDSS2, PTK2B, NUBP1, EEF1AKMT4-ECE2, ME1, GADD45A, WRNIP1, SERBP1, INTS13, HNRNPL, SUCO, HNRNPD, RELL2, TMA16, GMPR, FAM149A, PMS2, LIMD1, TMEM204, HABP4, DDX24, GOLT1B, STIP1, PIPOX, MICAL2, RABIF, CDX1, NOXO1, ZNF48, CENPT, IRF2BPL, TMEM132B, AMN1, RAD1, MRNIP, TMEM53, TEP1, HNRNPA0, INPP5A, ATG5, ZBTB37, SAYSD1, MXD1, VPS13D, DRC8, FSTL3, L2HGDH, ACER3, ST6GALNAC6, PWWP3A, LRRC42, IL4I1, DHRS13, PEF1, CBX3, FLNA, PCYOX1L, PLBD2, ADAT3, WDR81, NUP98, VPS35, PCSK6, PHLDA2, TRABD, CYCS, ZNF573, CYP51A1, ARHGAP35, ZIC2, IDI1, ALS2, FHIP1B, ECI1, STXBP1, MAGI3, KCNIP2, CSMD1, PRMT3, LINS1, SRF, TBCE, PCCB, FAM168A, RSBN1L, CALM3, RUSC1, TFAP2A, HAPSTR1, GGPS1, STK35, NOLC1, ATF2, PRELID3B, PMM2, HOMER1, PLEKHG2, FCHSD2, CDT1, ALKBH7, PLK4, WDR74, PRP4K, MCEE, TMED5, SLAIN2, TMEM141, MBOAT1, EIF2AK1, WDR44, MRTFA, FERRY3, ZNF34
Column: 44318_2024_134_MOESM5_ESM.xlsx-co-localized_peaks_in_6C-Unnamed_20

Paper: PMC11251167
